Paper: PMC7300190
Source: Rummagene, which extracts columns of genes from supplementary tables. Genes are given as human symbols even where the study used another organism, and not in the table's order.

Column: Table_5.XLSX-Supplementary_table_5-Unnamed_2
Caption: generated by retaining interactions from two or more published studies (PMID are listed in **Supplementary Table 5**)  Click here for additional data file
Genes (51): ACTB ALDH2 ARPC3 BSG CALR CALU COX4I1 CS EIF6 FN1 FYCO1 GAPDH GNB1 HSP90B1 HSPA1A HSPA5 HSPA8 HSPD1 IPO5 LAMTOR3 LMNA MRPL12 MYH9 MYL12A MYL9 NDUFS3 NUCLEOLIN P4HB PARP1 PHB1 RAB2A RAB5A RAB5C RAB7A RAC1 RPL10A RPL13 RPL17 RPL23 RPL23A RPL26 RPL31 RPL5 RPL7 RPL7A RPS13 RPS17 SAFB2 SYNCRIP TGM2 YBX1

Column: Table_5.XLSX-Supplementary_table_5-Unnamed_3
Caption: generated by retaining interactions from two or more published studies (PMID are listed in **Supplementary Table 5**)  Click here for additional data file
Genes (58): ACTB ACTR3 ATP6V0D1 CALR CCDC68 COX4I1 DNAJB11 EIF6 FAM120A G3BP1 GAPDH GNG12 HADHA HSP90B1 HSPA1L HSPA2 HSPA5 HSPA8 HSPD1 LAMTOR2 LMNA MRPL1 MYH10 MYH9 NDUFV1 NUCLEOLIN P4HB PARP1 PDIA3 PDIA4 PDIA6 PHB1 PKM RAB11A RAB11B RAB2A RAB5B RAB5C RAB7A RAC1 RPL10A RPL13 RPL17 RPL23 RPL23A RPL26 RPL26L1 RPL31 RPL36AL RPL5 RPL7A RPS13 SAFB SIL1 SLC25A24 TGM2 TRAP1 YBX1
